Paper: PMC6378598
Source: Rummagene, which extracts columns of genes from supplementary tables. Genes are given as human symbols even where the study used another organism, and not in the table's order.

Column: JGH-34-330-s001.docx-1-Gene
Caption: the microbiome have been reviewed elsewhere and will not be discussed in detail (Table **S1**)  Table S1. Reviews of ctDNA, cell‐free non‐coding RNA, exosomes, microbiome, circulating tumor cells, and PDAC. Table S2. Study information of GWAS studies of PDAC. Table S3. Study information of case–control studies of proteomics and PDAC. Table S4. Study information of case–control studies of metabolomics and PDAC. Table S5. Case–control studies of metabolomics and PDAC reporting on phospholipids. Table S6. Prospective studies of blood lipids and risk of PDAC  Click here for additional data file
Genes (12): BICD1, NR5A2, BACH1, CLPTM1L, SUGCT, ETAA1, DAB2, FOXQ1, TP63, PDX1, PRLHR, TAFA5
